Gene lists read by software from the paper's tables and supplementary files (Rummagene). Names were converted to human gene symbols, whatever the organism studied; row order is not kept.

Genes (31): HHEX, GCK, GCKR, THADA, PROX1, IRS1, CDKAL1, PRC1, RBMS1, SLC30A8, BCL11A, PPARG, KCNQ1, NOTCH2, ADAMTS9, TP53INP1, KLF14, KCNJ11, MTNR1B, ZFAND6, ARAP1, HNF1B, FTO, WFS1, HNF1A, ZBED3, HMGA2, ADCY5, JAZF1, IGF2BP2, TCF7L2
Column: v1.xml-Table_1-Nearby_gene_s

Paper: PMC3578091
